Source: Rummagene, which extracts columns of genes from supplementary tables. Genes are given as human symbols even where the study used another organism, and not in the table's order.

Genes (6): BAX, BCL2, GAPDH, IL10, IL6, NFKB1
Column: ijms-26-05562.nxml-Table_1-Gene_Protein

Paper: PMC12192999
